Gene lists read by software from the paper's tables and supplementary files (Rummagene). Names were converted to human gene symbols, whatever the organism studied; row order is not kept.

Genes (1427): AACS AANAT ABCA1 ABCB1 ABCC1 ABCG2 ABHD17C ABL1 ABL2 ABRACL ABTB1 ACKR3 ACLY ACSL1 ACSL4 ACTG1 ACTR2 ACVR1 ACVR1B ACVR1C ACVR2A ACVR2B ADA ADAM10 ADAM12 ADAM17 ADAM19 ADAM9 ADAMTS9 ADCY6 ADD3 ADIPOR2 ADORA2A AGO1 AGO2 AGO4 AGTR1 AHR AHRR AIP AKAP12 AKR1B10 AKT1 AKT2 AKT3 ALCAM ALDH1A1 ALDH3A1 ALDH5A1 ALDOA ALK ALOX5 ALPG ALPL AMACR ANAPC16 ANG ANK2 ANK3 ANKRD13A ANKRD46 ANLN ANP32A ANXA11 ANXA2 AP1G1 AP1S2 AP3M2 APAF1 APC APH1A APLN APP AR AREG ARF6 ARFGEF1 ARFIP1 ARHGDIA ARHGDIB ARID2 ARID3A ARID3B ARL15 ARL2 ARL4C ARL6IP5 ARMC2 ARPC3 ARPC5 ARPC5L ARRDC3 ASCL1 ATF1 ATF6 ATG12 ATG16L1 ATG4B ATG9A ATM ATP1A2 ATP1B1 AURKB AXIN2 AXL BACE1 BACH1 BAG4 BAK1 BAP1 BARD1 BASP1 BAX BBC3 BCL10 BCL2 BCL2L1 BCL2L10 BCL2L11 BCL2L12 BCL2L2 BCL3 BCL6 BCL7A BCLAF1 BDNF BIRC2 BIRC5 BMAL1 BMF BMI1 BMP4 BMP6 BMP7 BMPR1B BMPR2 BNIP3 BNIP3L BOD1 BRAF BRCA1 BRCA2 BSG BTG1 BTG2 BTRC C11orf65 C1QBP C3orf18 CAB39 CACNA1C CACNB3 CADM1 CALCR CALN1 CAMK1D CAPNS1 CAPRIN1 CARD10 CARD11 CARHSP1 CARM1 CASP2 CASP3 CASP7 CASP8 CASR CAV1 CBFB CBR4 CBX4 CBX7 CCDC43 CCDC82 CCDC88A CCL20 CCL22 CCL5 CCN1 CCN2 CCNA1 CCNA2 CCND1 CCND2 CCND3 CCNE1 CCNE2 CCNF CCNG1 CCNJ CCNT2 CCR1 CD151 CD226 CD24 CD274 CD276 CD28 CD34 CD40 CD40LG CD44 CD46 CD47 CD80 CD93 CDC14A CDC25A CDC34 CDC40 CDC42 CDC6 CDC7 CDH1 CDH2 CDH5 CDK13 CDK2AP1 CDK3 CDK4 CDK6 CDK9 CDKN1A CDKN1B CDKN2A CDKN2B CDKN2C CDKN2D CDS2 CDX2 CEACAM6 CEBPA CEBPB CENPF CEP19 CEP41 CEP83 CFB CFTR CHD1 CHD9 CHEK1 CHEK2 CHL1 CHUK CIAPIN1 CIP2A CKAP5 CKB CLCN3 CLDN1 CLEC5A CLIC4 CLINT1 CLOCK CLU CNOT6L COL10A1 COL1A2 COL3A1 COL4A1 COL4A2 COL5A2 COPS8 COXFA4 CPEB1 CPEB2 CPEB3 CPEB4 CPM CPNE3 CREB1 CREB5 CRIM1 CRK CRKL CSE1L CSF1 CSF1R CSMD1 CSNK1A1 CSNK2A1 CTBP1 CTDNEP1 CTDSP2 CTDSPL CTHRC1 CTNNB1 CTNND1 CUL2 CUL4A CUL5 CXCL10 CXCL12 CXCL8 CXCR2 CXCR4 CYBB CYLD CYP19A1 CYP1B1 CYP24A1 CYP2C19 CYP2J2 CYP2U1 CYP7A1 DAAM2 DAB2 DAXX DCBLD2 DCLK1 DCUN1D2 DDAH1 DDIT3 DDX17 DDX5 DDX6 DEK DENND10 DEPTOR DERL1 DET1 DFFA DGAT1 DGUOK DHFR DHX40 DICER1 DKK1 DKK3 DLC1 DLG5 DLL1 DLL4 DLX5 DMAC2L DMTF1 DNM1L DNMT1 DNMT3A DNMT3B DNPEP DOCK1 DOCK4 DOCK5 DOCK6 DOCK7 DRAM2 DSTYK DTD1 DTL DUSP10 DUSP2 DUSP4 DUSP5 DUSP6 DVL3 E2F1 E2F2 E2F3 E2F5 E2F6 EDEM1 EDN1 EFNB2 EGF EGFR EGLN1 EGLN2 EGLN3 EGR1 EIF4A1 EIF4A2 EIF4E EIF4EBP1 EIF5A2 ELAVL1 ELAVL4 ELMO2 ENPEP ENTPD4 EOMES EPAS1 EPHA4 EPHA5 EPN2 EPO EPOR ERBB2 ERBB3 ERBB4 ERBIN ERCC3 ERCC4 ERG ESR1 ESRRA ESRRG ETS1 EXOSC2 EZH2 EZR F11R FADD FAF1 FAIM FAM117B FAM135A FAM177A1 FAM199X FAM3A FAM3C FAM91A1 FANCM FASLG FBN1 FBXO11 FBXO8 FBXW7 FES FGA FGB FGF2 FGF7 FGF9 FGFR1 FGFR2 FGFR3 FGFRL1 FGG FHIP2B FKBP1B FKBP5 FLI1 FLOT1 FLOT2 FLT1 FMN2 FMNL2 FMNL3 FOS FOSL1 FOXA1 FOXA2 FOXC1 FOXF2 FOXJ3 FOXL2 FOXM1 FOXO1 FOXO3 FOXP1 FSCN1 FUNDC1 FUNDC2 FUT1 FUT2 FUT8 FXN FYN FYRD1 FZD1 FZD5 FZD6 FZD7 FZD8 G6PC3 GAB2 GABARAPL1 GALC GALNT10 GALNT14 GALNT16 GALNT7 GAS1 GATM GCFC2 GCM1 GCSAM GDAP1 GDF5 GDNF GEMIN2 GFRA3 GIT1 GJA1 GLI1 GLIPR1 GLS2 GLUL GMFB GOLM1 GOLPH3 GOLT1B GP1BA GPC1 GPM6B GPR85 GRB2 GREM1 GRIN2A GRM4 GRM7 GSK3B GSS GSTP1 H3-3A HAL HAX1 HBP1 HCN2 HCN4 HDAC1 HDAC11 HDAC2 HDAC4 HDAC5 HDAC6 HDAC7 HDAC9 HDGF HELLS HERC4 HGF HIF1A HIF1AN HIVEP2 HK2 HLA-G HLTF HMGA1 HMGA2 HMGB1 HMGB3 HMGCR HMGN5 HMX1 HNF1A HNF4A HNF4G HNRNPK HOMEZ HOXA1 HOXA10 HOXA5 HOXA7 HOXA9 HOXB3 HOXB5 HOXD10 HPGD HRH1 HS3ST2 HSF2 HSPA1B HTATIP2 HTR1B HTR2C HYOU1 IARS1 ICAM1 ICAM2 ICOSLG ID4 IDH2 IFNAR1 IFNB1 IFNG IFNGR1 IFT38 IGF1 IGF1R IGF2 IGF2BP1 IGF2BP2 IGF2BP3 IGF2R IGFBP2 IGFBP5 IKBKB IKBKE IKZF2 IKZF3 IKZF4 IL10RA IL11 IL12A IL12B IL13 IL13RA1 IL17RB IL1A IL1B IL2 IL24 IL32 IL4 IL6 IL6R ILK IMPA1 IMPDH1 IMPDH2 INHBB INPP5D INPP5F INPPL1 INSR INTS6 IRAK1 IRF2 IRF4 IRF5 IRS1 IRS2 ISCU ITCH ITGA11 ITGA5 ITGA6 ITGAV ITGB1 ITGB3 ITGB8 ITIH5 ITPR1 JADE1 JAG1 JAK1 JAK2 JARID2 JCHAIN JMY JUN KAT2B KBTBD2 KCNH2 KCNJ10 KCNMA1 KDM1A KDM2A KDM3A KDM4A KDM5B KDM7A KDR KEAP1 KIF20B KIF23 KIF2A KIT KL KLB KLC2 KLF11 KLF12 KLF13 KLF4 KLF5 KLHL20 KLHL5 KMT5A KRAS KRCC1 KREMEN1 KREMEN2 L1CAM LACTB LAMC1 LAMC2 LARP1 LATS2 LCORL LDHA LDHB LDOC1 LEF1 LFNG LGALS9 LGR4 LGR5 LIFR LIN28A LIN28B LIN7C LIPA LMNA LMNB2 LNX2 LOX LOXL2 LPIN1 LPL LPP LRG1 LRIF1 LRIG1 LRP1 LRP2 LRP5 LRP6 LRRC32 LRRC4 LRRC59 LRRC8A LRRFIP1 LRRK2 LYPLA2 LZTS1 M6PR MACC1 MAD2L1 MAF MAFB MAGEA12 MAGEA2 MAGEA3 MAGEA6 MAGI2 MAN1B1 MAOA MAP2K1 MAP2K3 MAP2K6 MAP3K1 MAP3K10 MAP3K11 MAP3K14 MAP3K2 MAP3K7 MAP3K8 MAP3K9 MAP4K4 MAP7 MAPK1 MAPK11 MAPK13 MAPK14 MAPK3 MAPK8IP1 MAPK9 MAPRE1 MARCKS MARF1 MASTL MATR3 MBD2 MBNL1 MBNL2 MBNL3 MCAT MCL1 MCM10 MCM2 MCM8 MDM2 MDM4 MECOM MECP2 MED1 MEF2A MEF2C MEF2D MEGF9 MEIS1 MEIS2 MERTK MEST MET METTL13 MFN2 MID1 MIF MIS12 MITF MIXL1 MLH1 MMD MMP1 MMP11 MMP12 MMP13 MMP14 MMP16 MMP2 MMP26 MMP3 MMP7 MMP9 MN1 MNX1 MORC3 MRPL18 MRPS27 MSH2 MSH3 MSH6 MSI1 MSLN MST1R MT-CO2 MTA1 MTA2 MTAP MTCH2 MTDH MTHFR MTMR14 MTMR3 MTNAP1 MTOR MTPN MTSS1 MUC1 MUC4 MX1 MXD1 MXI1 MYB MYBL1 MYC MYCBP MYCN MYD88 MYH10 MYLK MYO10 MYO1C MYO1D MYO5A MYO6 MYOCD MYRF NAIF1 NAIP NAMPT NANOG NARS1 NASP NAV3 NCAM1 NCAPG NCOA1 NCOA2 NCOA3 NCOR2 NCSTN NDRG1 NDRG2 NDST1 NEDD9 NES NET1 NEU1 NEUROG1 NF1 NFAT5 NFATC1 NFATC2IP NFIA NFIB NFIL3 NFKB1 NIBAN1 NID1 NIPSNAP1 NKIRAS2 NLRC5 NMI NOB1 NOD2 NOS1 NOS2 NOS3 NOTCH1 NOTCH2 NOTCH3 NOVA1 NOX4 NR1H3 NR1I2 NR2E1 NR3C1 NR4A2 NR4A3 NRAS NRN1 NRP1 NRP2 NSD3 NT5C3A NTF3 NTM NTRK2 NTRK3 NUAK1 NUMB NUMBL NUP214 OIP5 ONECUT2 OPRM1 OSTF1 OSTM1 OXTR P4HA1 PAK1 PAK2 PAK4 PALD1 PALS1 PARP1 PARP8 PAX6 PBRM1 PCBP1 PCDH8 PCDH9 PCLAF PCTP PDCD4 PDE3A PDGFRA PDGFRB PDK1 PDK4 PEBP1 PEBP4 PEG10 PER1 PFKP PFN1 PHB1 PHC2 PHF14 PHF8 PHLPP1 PHLPP2 PIAS1 PIAS3 PICALM PIEZO1 PIGF PIK3C2A PIK3CA PIK3CD PIK3CG PIK3R1 PIK3R3 PIM1 PIN1 PITX3 PKIA PKLR PKM PKN2 PLA2G4B PLAG1 PLAT PLAU PLK1 PLOD2 PLOD3 PLS1 PODXL POLE3 POU3F2 POU5F1 PPARA PPIF PPM1D PPM1F PPM1K PPP1CA PPP1CC PPP1R10 PPP1R13B PPP2CB PPP2R2A PPP2R2D PPP2R5C PPP3CA PRAP1 PRDM1 PRDM16 PRDM4 PRDX3 PREX2 PRKAA1 PRKAB1 PRKAR1A PRKCD PRKCE PRKD1 PRKDC PRKRA PROM1 PRPF38A PRRX1 PSIP1 PSME3 PTBP1 PTBP2 PTCH1 PTEN PTGER2 PTGES2 PTGS2 PTH1R PTK2 PTMS PTP4A2 PTPA PTPN1 PTPN13 PTPN14 PTPN23 PTPN7 PTPN9 PTPRD PTPRK PTPRM PTPRN2 PTX3 PUM2 PURA PXDN PXN RAB11FIP1 RAB11FIP2 RAB12 RAB14 RAB1A RAB22A RAB27A RAB27B RAB40B RAB5A RAB5B RAB6B RAC1 RACGAP1 RAD17 RAD51 RAF1 RALA RAN RAP1B RAPGEF2 RARB RARG RASA1 RASD1 RASGRF1 RASGRP1 RASSF2 RASSF5 RASSF8 RAVER2 RB1 RB1CC1 RBAK RBBP4 RBL1 RBL2 RBP2 RCAN1 RCBTB1 RCOR1 RDH10 RECK REL RELA REPIN1 RERE REST RET REV1 RGS2 RGS5 RHEB RHO RICTOR RIGI RIN2 RNASEL RNF11 RNF123 RNF144B RNF183 ROBO1 ROBO2 ROCK1 ROCK2 RORA RPA1 RPIA RPS6KA1 RPS6KA3 RPS6KA4 RPS6KB1 RPS6KB2 RPTOR RREB1 RSRC1 RTKN RTN4 RUNX1 RUNX2 RUNX3 S100B SAMHD1 SAP30L SAPCD2 SART3 SATB1 SATB2 SCARB1 SCN5A SCNN1A SDC1 SDC4 SDCBP SECISBP2 SEL1L SELE SELENON SEMA4C SENP1 SEPTIN10 SEPTIN7 SERBP1 SERINC3 SERINC5 SERP1 SERPINA3 SERPINB5 SERPINB9 SERPINE1 SERPINH1 SERPINI1 SET SETD2 SETDB1 SFRP1 SFRP2 SFRP5 SGK1 SGPL1 SH3PXD2A SHANK2 SHC1 SIAH1 SIAH2 SIGMAR1 SIKE1 SIRT1 SIRT2 SIRT7 SIX1 SKI SKP2 SLC16A2 SLC1A1 SLC22A7 SLC2A1 SLC2A4 SLC33A1 SLC35F2 SLC45A3 SLC6A3 SLC6A6 SLC7A1 SLC7A11 SLC7A5 SLITRK1 SMAD1 SMAD2 SMAD3 SMAD4 SMAD5 SMAD7 SMARCA4 SMARCA5 SMARCB1 SMARCD1 SMARCD3 SMN1 SMO SMURF1 SNAI1 SNAI2 SNAP25 SNCA SOCS1 SOCS2 SOCS6 SOCS7 SOD3 SOS1 SOST SOX17 SOX2 SOX4 SOX5 SOX6 SOX9 SP1 SP7 SPAG9 SPARC SPDEF SPHK1 SPI1 SPRED1 SPRY2 SPTBN1 SPTLC1 SRC SRCIN1 SRF SRGAP1 SRGAP2 SRSF1 SSRP1 SSX2IP ST3GAL6 ST8SIA4 STARD13 STAT1 STAT3 STAT5B STAT6 STK11 STK3 STK4 STMN1 STOML2 STX1A SWAP70 SYCP1 SYT1 TAB1 TAB2 TACC1 TAF5L TAGLN2 TAP1 TBC1D1 TBC1D14 TBC1D8B TBCA TBPL1 TBX19 TBX3 TCEAL1 TCEAL7 TCEAL9 TCF12 TCF21 TCF4 TCF7 TCF7L1 TDG TERF1 TERT TET1 TET2 TET3 TFAM TFAP2C TFEB TFF1 TFF2 TFRC TGFB1 TGFB2 TGFBI TGFBR1 TGFBR2 TGFBR3 TGIF2 THBS1 THBS4 THRB TIAM1 TICAM2 TIMM8A TIMP2 TIMP3 TJP1 TLE4 TLR2 TLR3 TLR4 TM6SF1 TM9SF3 TMC7 TMEM184B TMEM9B TMOD3 TMPRSS3 TNC TNF TNFAIP1 TNFAIP3 TNFRSF10A TNFRSF10B TNFSF11 TNFSF13 TOMM20 TOPORS TP53 TP53BP1 TP53BP2 TP53INP1 TP63 TPD52L2 TPM1 TPM3 TPPP3 TPRG1 TRA2B TRAF4 TRAF6 TRAF7 TRAK1 TRAPPC2B TREM2 TRIB1 TRIB2 TRIB3 TRIM13 TRIM29 TRIM32 TRIM68 TRIM8 TRIP13 TRPC6 TSC1 TSC22D3 TSHZ3 TSPAN14 TSPAN6 TSPYL2 TTF1 TUG1 TUSC2 TUT4 TWIST1 TXN2 TXNIP UBAP2 UBASH3B UBE2A UBE2F UBE2N UBQLN1 UBTD2 UCP2 UHRF1 ULBP2 UNG UPF2 UQCRFS1 USF2 USP1 USP47 UVRAG VAC14 VAMP2 VDAC1 VDR VEGFA VEGFC VHL VIM VPS18 VPS35L VPS4B VPS51 WASF2 WASF3 WBP1L WDR37 WEE1 WNK1 WNT1 WNT3A WWC1 XIAP XPO6 XRCC2 YAP1 YBX1 YBX3 YES1 YWHAG YWHAZ YY1 YY1AP1 ZAP70 ZBTB2 ZBTB4 ZBTB7A ZDHHC9 ZEB1 ZEB2 ZFAND4 ZFP36 ZFPM1 ZFPM2 ZIC3 ZNF24 ZNF248 ZNF254 ZNF28 ZNF395 ZNF493 ZNF561 ZNF652 ZNF804A ZNF83 ZNRD2 ZNRF2 ZNRF3 ZYX
Column: medsci-06-00113-s001.xlsx-Table_S1_miRNA_targets-Target_Gene
Caption: Click here for additional data file

Paper: PMC6318758
